Source: Rummagene, which extracts columns of genes from supplementary tables. Genes are given as human symbols even where the study used another organism, and not in the table's order.

Genes (5): CD4, CD69, CD8A, ITGAE, SELE
Column: jiy420.nxml--Antibody_name
Caption: by an appropriate secondary antibody conjugated to various fluorochromes as described elsewhere [8, 12] (**Table 1**)  List of Antibodies Used for ImmunofluorescenceCD4CD8Ki67-FITCCD31-FITCCD69CD103Foxp3-biotinE-selectin

Genes (28): ADAMTS8, BCL2A1, CCL2, CCL3, CCL8, CH25H, CXCL1, CXCL10, CXCL2, CXCL8, CXCL9, FCGR1A, FOSL1, FPR1, GZMB, ICAM1, IL1B, IL33R, IL6, IRF1, MMP12, OASL, PTX3, RGS16, SELE, SELL, SERPINA1, UBD
Column: jiy420_suppl_supplementary_table_2.docx-0-Unnamed_0
Caption: specimens were collected from the site of VZV antigen challenge (at 6 hours and 7**2**)  Click here for additional data file

Paper: PMC6151076
